Paper: PMC9528698 (part 9 of 51)
Source: Rummagene, which extracts columns of genes from supplementary tables. Genes are given as human symbols even where the study used another organism, and not in the table's order.

Column: NIHMS1835045-supplement-Supp_table12_15.xlsx-TTN_control-Gene
Genes (265): ABAT, ABCA8, ABCG2, ACSS3, ACTA1, ACVR2B, ADAM28, AKTIP, ALDH1L1, ALDH6A1, ANKRD33B, ANTXR2, APBA2, APPL2, ARHGAP18, ARHGAP24, ARHGAP26, ARL13B, ARRDC3, ASIP, ATAD2, ATG2B, ATOSA, ATP2C1, ATRNL1, B3GALNT2, BAIAP2, BEX1, BLMH, BRCA1, BTBD8, C1orf21, C5AR1, C5orf46, C6, CALD1, CAT, CBFB, CCDC82, CCDC93, CDK19, CDKL5, CECR2, CEP350, CFAP58, CFAP69, CHD1L, CHKA, CLHC1, COL23A1, COLQ, COPS7B, COTL1, CPED1, CPNE8, CRACR2A, CREB5, CREBRF, CRIM1, CSDC2, DAAM2, DDR2, DHRS3, DIXDC1, DMGDH, DOCK5, DPYSL2, DUSP11, DZIP1, DZIP3, ECE1, EPB41L4B, EPHA7, ERI2, EXOC6, FAM135A, FASTKD1, FAXC, FBXO42, FGD4, FKBP5, FNDC3B, FOXO3, FSTL3, FUS, GABRB1, GALNT2, GBF1, GDAP1L1, GLRB, GPHN, GPR137C, GREB1L, GRK3, GXYLT1, HBP1, HEG1, HEPH, HMGN1, HPCAL4, HSD17B4, HSPG2, HSPH1, HYAL4, IER5, IGF1R, IL6ST, INPP4B, INSR, INTS2, IP6K3, IPO11, IRF6, JAK1, JAK2, JARID2, KCNAB2, KCNK1, KDM3A, KIAA1217, KLF15, KLF9, KLHL3, KLHL36, KRABD3, KRABD5, LDLRAD4, LEPR, LIN7A, LMO7, LMOD1, LMTK2, LPIN1, LRIG1, LTBP1, MBNL1, MBOAT2, METTL6, MFAP3, MKLN1, MT-CO3, MTM1, MTMR14, MTR, MTUS1, NAP1L3, NBR1, NCKIPSD, NDRG4, NFATC2, NFE2L1, NPHP4, NPPB, OGDHL, OSBPL1A, OSBPL6, PANK1, PARP8, PARVA, PCDH9, PCNT, PCSK5, PDCD4, PDE3B, PDE7A, PDLIM1, PDZD2, PEBP4, PHF21B, PHKA2, PHYHD1, PIK3CB, PIK3IP1, PKD2, PLCE1, PLEKHA2, PM20D2, POPDC2, PPARA, PPM1B, PPM1E, PREP, PRICKLE2, PRXL2A, PTPN1, PTPN14, PTPN3, RAD21, RANBP17, RASAL2, RBBP6, RBL2, RHOBTB1, RIDA, RIMOC1, RMDN2, RNF146, RNF217, RORA, RPGR, RPS6KA2, RRAS2, SAMHD1, SHC4, SHOC1, SHQ1, SLC15A2, SLC1A3, SLC22A23, SLC25A12, SLC25A27, SLC25A29, SLC28A2, SLC4A7, SLC6A6, SLC7A8, SLC9A7, SMAD9, SMC6, SNAP47, SORT1, SOS1, SOS2, SPEF2, SRCIN1, ST8SIA5, STRBP, SUCLG2, SUGT1, SYNE2, TBC1D1, TBPL1, TCAIM, TDRD9, TMEM71, TMTC1, TPP2, TRPC1, TUBE1, TXLNB, UACA, UBR4, UBXN2B, ULK1, UNC80, USP53, VCL, VSTM2L, WNT9A, XPO1, XPR1, YAF2, YBX3, YWHAG, ZBTB16, ZMAT1, ZMIZ1, ZNF106, ZNF189, ZNF274, ZNF483, ZNF678, ZNF763, ZNF827, ZRANB1

Column: NIHMS1835045-supplement-Supp_table_12_11.xlsx-LMNA_control-Gene
Genes (941): ABCB11, ABCC8, ABCG2, ABHD2, ABI3BP, ABTB2, ACADL, ACAN, ACOT12, ACSL4, ACSM1, ACSM2B, ACSM6, ACSS3, ACTA2, ADAM18, ADAM2, ADAM22, ADAM32, ADAMTSL1, ADCY10, ADGRD2, ADGRF4, ADGRG7, ADGRL3, ADH6, ADTRP, AEBP2, AFAP1L2, AFF2, AGMO, AK3, AK5, AKTIP, ALCAM, ALDH1A2, ALDOB, ALK, ALKAL2, AMPD3, AMPH, ANKDD1B, ANKRD45, ANO2, ANTXR1, ANTXR2, AP1S3, APBB2, APPL2, AQP9, ARFGEF3, ARG2, ARGFX, ARHGAP24, ARHGAP26, ARHGAP44, ARL13B, ARL9, ARMC12, ARSJ, ASAH2, ASB17, ASB3, ASB5, ASCC3, ASCL5, ASTN1, ATAD2, ATCAY, ATOSA, ATP10D, ATP11B, ATP11C, ATP13A3, ATP1A4, ATP1B4, ATRNL1, B3GALT5, BAAT, BACH1, BACH2, BAIAP2, BAZ1A, BBX, BCL2, BEAN1, BEND6, BHLHE40, BICC1, BICD1, BLNK, BMAL2, BMPR1A, BMPR1B, BRCA2, BRINP2, BRSK1, BTBD8, BTG3, C12orf56, C13orf42, C14orf132, C17orf67, C1QTNF7, C1orf21, C1orf87, C21orf91, C2orf76, C4BPB, C5AR1, C5orf46, C5orf47, C6, C7orf57, CA10, CA12, CA8, CA9, CABP1, CACNB3, CACNB4, CALB1, CAMK4, CAPN12, CAPN14, CAPN9, CARD6, CARMIL1, CASP10, CASP8, CATSPERD, CBFB, CC2D2A, CCDC138, CCDC181, CCDC196, CCDC6, CCDC63, CCDC83, CCDC88C, CCNB1, CD160, CD226, CD247, CD8B, CDC14A, CDC37L1, CDC50A, CDH17, CDHR3, CDKL4, CDKL5, CDKN1A, CDKN1C, CEACAM1, CEP126, CEP15, CEP152, CEP350, CFAP53, CFAP58, CFAP61, CFAP70, CHIC2, CHODL, CHST3, CHST7, CIDEA, CIMIP5, CIP2A, CLDN2, CLEC16A, CLEC20A, CLEC5A, CLHC1, CLSTN2, CLTB, CNBD1, CNDP1, CNGB1, CNKSR2, CNKSR3, COL12A1, COL23A1, COL9A1, COMMD1, COTL1, CPEB4, CPED1, CPLX2, CPM, CRACDL, CRB1, CREB5, CRIM1, CRIPTO, CRISPLD2, CRTAC1, CRYZ, CSGALNACT2, CSMD2, CTTNBP2, CUX2, CYP26B1, CYP3A5, CYSLTR1, DAAM2, DCBLD2, DCLK1, DCLK3, DCST2, DDAH1, DDB2, DDIAS, DDR2, DDX60, DEGS2, DGKB, DGKG, DGKH, DGKI, DHRS3, DHRS9, DIP2B, DIXDC1, DKK2, DLG1, DLG5, DLGAP1, DNAAF11, DNAH12, DNAH6, DNAH7, DNAI3, DNASE1L3, DOCK5, DOK3, DOK5, DPYSL2, DPYSL3, DSG1, DTHD1, DYNC1I1, DYNC2H1, DYNLT5, ECHDC3, EDA2R, EDNRA, EEF1A1, EFCAB13, EFNB2, EGLN3, ELOVL6, EMC10, EML6, ENAH, ENPP6, EPB41L4B, EPCAM, EPHA4, EPHA7, EPS8L1, ERC2, ERFE, ERICH3, ERLEC1, ETNK2, ETV4, ETV5, EVA1C, EXOC6, EXT1, EYS, F8, FAM107B, FAM117B, FAM171B, FAM181A, FAM194C, FAM204A, FAM20A, FAM227A, FAM227B, FAM240A, FAM47E, FAM47E-STBD1, FARP1, FAT3, FAT4, FDXR, FEZ2, FGD4, FGF13, FGF23, FGF6, FIRRM, FKBP5, FLACC1, FLI1, FMN1, FMO4, FMO5, FNDC3B, FNDC7, FOXO1, FOXO3, FOXP2, FRMD4B, FRMPD4, FRRS1L, FRZB, FSCN1, FSIP1, FSTL4, FTCDNL1, FUT3, GALNT14, GALNT18, GALNT2, GALNT7, GAP43, GARIN1B, GCNA, GDAP1, GDNF, GET1, GIPC2, GLRA1, GLRB, GNAT3, GOLGA7B, GPHN, GPR137C, GPR153, GPR156, GPR160, GPR173, GPR176, GPR75-ASB3, GREB1L, GRIA3, GRIA4, GRIK4, GRK3, GRK7, GRM3, GSDMB, GSDME, GSTM2, GSTO2, GTF2F2, GXYLT1, GYS2, HAPLN3, HAVCR2, HBB, HCLS1, HEBP2, HEG1, HEPACAM2, HEPH, HHLA2, HK2, HLA-DMA, HMCN1, HMGB1, HMGB2, HMMR, HNMT, HORMAD2, HPCAL4, HPRT1, HRH4, HRK, HS3ST2, HSPA4L, HSPG2, HYAL4, IAPP, IGF1R, IGF2R, IGFBP2, IGFN1, IGSF11, IL12RB2, IL17D, IL1R1, IL25, IL31RA, IL3RA, IL7, ILDR2, INHBA, INHBC, INPP4B, INPP5D, INPP5F, INSC, INTS6L, IP6K3, IPCEF1, IQANK1, IQCJ-SCHIP1, IQCM, IQUB, IRAK3, IRGM, ITGA1, ITGA10, ITGA2B, ITGAM, ITPR1, ITPR2, IYD, JAK1, JAK2, JAM2, KANSL1L, KATNAL2, KATNIP, KCNAB1, KCNAB2, KCND2, KCNG2, KCNH7, KCNMB1, KCNMB2, KCNMB4, KCNN3, KCNQ2, KCNT2, KCTD8, KDM6A, KHDRBS3, KIAA1217, KIAA1328, KIAA1549L, KIAA1614, KIAA2012, KIF1A, KIFAP3, KLHL2, KLHL25, KLHL3, KLHL36, KLHL4, KLHL40, KLRD1, KLRF2, KPNA4, LAT2, LDLRAD3, LDLRAD4, LEPR, LGALS4, LGR5, LHFPL3, LHX4, LIMA1, LIN7A, LIPA, LIX1, LMCD1, LMOD1, LPCAT2, LRP2BP, LRRC1, LRRC19, LRRC74B, LRRC9, LRRN2, LRTM3, LSMEM1, LTF, LY96, MADD, MAGT1, MAMDC2, MANSC4, MAP1B, MAP2, MAP3K7CL, MATN2, MB21D2, MBNL3, MBOAT2, MCUB, MDM2, MEDAG, MEIG1, METTL6, MFSD2A, MGAM, MGAT3, MID1, MKLN1, MLLT3, MMP2, MMRN2, MNS1, MOBP, MORN4, MPP4, MR1, MRAP2, MRC1, MROH2B, MSH4, MSS51, MTM1, MTMR7, MUC13, MXD4, MYBPHL, MYF6, MYH11, MYH15, MYLIP, MYLK, MYO5B, MYOCOS, MYOZ1, N4BP2L1, NAAA, NAV2, NBPF9, NCR1, NEB, NECAB2, NEDD4L, NEDD9, NEK5, NETO1, NEU3, NEURL1B, NFASC, NIM1K, NKAIN1, NLK, NLRP2, NME7, NNMT, NOSTRIN, NOVA1, NPAS3, NPNT, NPPB, NR2E3, NRG3, NRIP3, NRXN3, NSG2, NTRK2, NUP210L, NUSAP1, NXPE1, NXPH1, OGFRL1, OIP5, OIT3, ONECUT2, OPN5, OPRM1, OR2T12, ORAI2, OSBPL11, OSBPL1A, OSBPL6, OTUB2, OVCH1, OXCT1, P3H2, PAPLN, PAPSS2, PARVA, PARVG, PCDH17, PCDH9, PCNX2, PCSK5, PDCD1LG2, PDCD4, PDE10A, PDE3B, PDLIM1, PDZD2, PDZK1, PFKFB1, PFKFB4, PGAP2, PGAP4, PHEX, PHF21B, PHLDA1, PHYHIPL, PIK3C2G, PIK3C3, PIP4K2A, PIWIL4, PKD1L3, PKD2, PKHD1L1, PKLR, PKP1, PLA1A, PLA2G12B, PLB1, PLCE1, PLCG2, PLD5, PLEKHG6, PLEKHG7, PLK4, PLP1, PLPPR1, PLS3, PNMT, POGLUT1, POLH, POLN, POLR2M, PPEF1, PPFIA2, PPM1B, PPM1E, PPP2CB, PPP2R1B, PPP2R2B, PRAM1, PRCP, PRDM8, PRG4, PRICKLE1, PRICKLE2, PRIMA1, PRIMPOL, PRMT8, PROM1, PROS1, PRR5L, PRRX1, PRSS23, PRSS38, PRUNE2, PTCHD1, PTCHD4, PTGER3, PTGFR, PTH1R, PTK2B, PTPN14, PTPRB, PTPRM, PTPRN2, PTPRQ, PXYLP1, RAB31, RAB8B, RAD21, RAD51AP2, RAD51B, RAI14, RANBP17, RAPGEF3, RASAL2, RBBP8, RBL2, RBP2, RBPMS, RCL1, RELL1, RERGL, RFTN2, RGCC, RGS13, RGS21, RHOBTB1, RIDA, RIMOC1, RIMS2, RIPOR3, RIT2, RMDN2, RND3, RNF216, RNF217, RNF24, RNF6, ROCK2, ROPN1L, RORA, RPGR, RPL37, RPS6KA2, RRAS2, RRM2B, RTKN2, RTN4, RUNDC3B, RUSC2, SAMHD1, SAP25, SAXO1, SCGB3A2, SCUBE2, SEC24D, SEL1L2, SELE, SELL, SELPLG, SEMA3E, SEMA3G, SEMA4A, SERPINB6, SERPINE3, SERTAD2, SESN3, SEZ6L, SFRP5, SGCE, SH3GL3, SH3RF3, SHC3, SHC4, SHISAL1, SHOC1, SHQ1, SIM2, SLA, SLBP, SLC10A1, SLC16A12, SLC16A9, SLC1A3, SLC22A14, SLC25A21, SLC25A48, SLC26A4, SLC28A1, SLC2A9, SLC35F3, SLC39A10, SLC39A5, SLC43A2, SLC44A1, SLC48A1, SLC4A7, SLC52A1, SLC66A2, SLC6A1, SLC6A14, SLC6A6, SLC7A11, SLC7A13, SLC7A8, SLC8A3, SLC9B1, SLC9B2, SLC9C1, SLC9C2, SLCO1A2, SLCO1B1, SLCO1B3, SLCO1C1, SLCO2A1, SLITRK4, SLN, SMAD1, SMC6, SMCO2, SMIM12, SMOC1, SMOC2, SNCA, SNRK, SOCS1, SORCS3, SOX17, SPAAR, SPACA7, SPAM1, SPATA16, SPATA18, SPATA6L, SPC25, SPDYA, SPEF2, SPESP1, SPIN1, SPINK1, SPINK2, SPMAP2L, SPMIP1, SPMIP11, SPMIP2, SPOCK1, SPON1, SPON2, SPRED1, SPTSSB, SRARP, SRCIN1, SRD5A2, SRGAP2, SRGAP3, SRRM3, SRSF12, ST3GAL6, ST6GALNAC1, ST6GALNAC3, ST8SIA6, STAG2, STAT4, STX19, STX6, STXBP5L, STYK1, SV2A, SWAP70, SYCE3, SYNE2, SYNPR, SYT10, SYT11, SYT16, SYTL2, TAB3, TAFA4, TASP1, TBC1D1, TBC1D8, TBPL1, TDRD9, TEK, TENM3, TENT4B, TEX29, TEX9, TFDP2, TG, TGFB2, TGFBRAP1, THSD7A, TINAG, TIPE3, TLDC2, TMEM108, TMEM233, TMEM236, TMEM71, TMIE, TMPRSS11B, TMPRSS7, TMSB15B, TMTC1, TMX4, TNFRSF10B, TNFRSF11A, TPH2, TPM3, TPRG1, TPST1, TREH, TRIM59, TRIM72, TRIM8, TRPC1, TRPM3, TSC22D2, TSGA10, TSLIG2, TSPAN1, TSPAN15, TSPYL2, TTC23L, TTC29, TTC39C, TTC5, TTLL7, TUBB8, TULP2, TWSG1, TXK, UACA, UBR4, UCHL1, UCP1, UNC13C, UNC5C, UNC79, UNC80, UPK1B, URB1, USP50, USP53, USP6, UST, VASH1, VCAN, VCL, VEPH1, VSTM5, VTCN1, VWA5B1, WASF3, WASHC2A, WASL, WDR17, WDR44, WDR64, WDR86, WFS1, WIPF1, WIPF3, WNT8A, WNT9A, XG, XPC, XPR1, YBX3, YWHAG, ZAR1L, ZBBX, ZBTB16, ZDHHC14, ZFR2, ZMAT1, ZMAT3, ZMYND8, ZNF106, ZNF117, ZNF189, ZNF215, ZNF407, ZNF736, ZNF821, ZNF827, ZRSR2, ZSCAN5A, ZSWIM5, ZSWIM6

Column: NIHMS1835045-supplement-Supp_table_12_11.xlsx-PKP2_control-Gene
Genes (404): ABAT, ABCG2, ABTB2, ACADL, ACOT12, ACSS3, ACTA2, ADAM2, ADAM22, ADAMTSL1, ADCY10, ADGRF4, ADGRG4, ADGRL3, AFAP1L2, AFF2, AGMO, AKTIP, ALDH1A2, ALDOB, AMPD3, AMPH, ANKRD45, ANPEP, ANTXR2, APBB2, APC, APPL2, APTX, AQP9, ARFGEF3, ARHGAP24, ARHGAP26, ARHGAP42, ARHGAP6, ARL9, ARSJ, ARX, ASB5, ATAD2, ATOSA, ATP1B4, ATP2C1, ATRNL1, B3GALT5, BACH1, BACH2, BBX, BCL2, BICC1, BICD1, BMPR1A, BMPR1B, C1orf21, C1orf56, C5AR1, C5orf46, C5orf47, C6, C9orf85, CA8, CACNA1B, CALB1, CARMIL1, CASP10, CBFB, CCDC63, CD200R1, CD226, CDH20, CDKL5, CDKN1A, CENPA, CENPL, CFAP210, CFAP276, CFAP43, CFAP61, CHIC2, CHODL, CLEC2A, CNGA1, CNGB1, COL12A1, COL23A1, COL9A1, COMMD1, COTL1, COX7B2, CPED1, CPNE8, CRIM1, CRTAC1, CUX2, CYP3A5, DAAM2, DDX60, DHRS3, DHRS9, DIPK1C, DKK2, DLGAP1, DMRT1, DNAH12, DNAH7, DOCK5, DPYSL2, DSG1, DTHD1, EAF2, EDA2R, EDNRA, EFCAB13, ELAVL2, ELAVL4, ELOVL6, ENAH, ENAM, ENPP6, EPB41L4B, EPCAM, EPS8L1, ERAP2, EXT1, EYS, FAM117B, FAM171B, FAM181B, FAM227B, FAM47E, FARP1, FAT4, FBXO42, FCRL2, FGD4, FIRRM, FKBP5, FMN1, FMO4, FNDC3B, FNIP2, FOXO1, FOXO3, FRMD7, FRMPD4, FTCDNL1, GLRB, GOLT1A, GPR173, GPRC5D, GREB1L, GRID2, GRK3, GTF2F2, HBB, HEG1, HEPH, HMCN1, HMGN5, HMMR, HPF1, HSD17B11, HYAL4, IGF2R, IL1R1, IL25, IL31RA, IL3RA, INPP4B, IPCEF1, IQUB, ITGA1, ITPR2, JAK2, KANK1, KANSL1L, KATNAL2, KCNAB2, KCND2, KCNG2, KCNJ16, KCNMB2, KCNMB4, KCNRG, KCTD8, KIAA1549L, KIF4B, KLHL36, KLHL4, KLRD1, KLRF2, LDLRAD4, LEPR, LIN52, LIN7A, LPCAT2, LRP2, LRP2BP, LSM6, LTF, LY96, MAP2, MAP3K7CL, MATN2, MBNL3, MBOAT2, MCMDC2, MCUB, MED12L, MEDAG, MGAT3, MIPOL1, MKLN1, MLF1, MOB3B, MRC1, MROH2B, MS4A8, MSH4, MT-CO3, MTUS1, MUC13, MYF6, MYLK, MYRFL, NAAA, NDNF, NDUFAF6, NEDD4L, NEK5, NETO1, NEURL1B, NME5, NNMT, NOS3, NOVA1, NPAS3, NPAT, NPNT, NPPB, NRK, NRN1, NSG2, NT5E, NTRK2, NUP210L, OIT3, OSBPL11, OSBPL1A, OSBPL6, PABPC5, PARP8, PCDH10, PCDH9, PCSK5, PDCD1LG2, PDCD4, PDLIM1, PDZD2, PFKFB1, PHF3, PHLDA1, PHYHD1, PIK3C2G, PITX2, PKP1, PLCE1, PLK4, PPM1B, PPM1E, PRDM14, PREX2, PRICKLE2, PRKX, PRMT8, PROS1, PRSS23, PRSS38, PRUNE2, PTCHD1, PTCHD4, PTGFR, PTPN14, PTPRB, PTPRM, PTPRR, PWWP3B, RANBP17, RASAL2, RBPMS, RDM1, RERGL, RHOBTB1, RMDN2, RNF175, ROPN1L, RORA, RPS6KA2, RUNX2, SAMHD1, SAXO1, SCGB3A2, SEMA3E, SETBP1, SHC4, SHOC1, SHROOM3, SIX1, SLAIN2, SLBP, SLC10A6, SLC25A30, SLC2A12, SLC39A8, SLC48A1, SLC4A7, SLC7A11, SLC7A13, SLC7A8, SLC9B1, SLCO1A2, SLCO1C1, SLITRK4, SMAD1, SMC6, SMOC1, SNCA, SNX13, SPAM1, SPATA6L, SPDYA, SPIN1, SPINK1, SPINK2, SPMIP2, SPOCK1, SRARP, SRSF12, ST3GAL4, ST8SIA5, STAG2, STYK1, SV2A, SYT16, SYTL2, TAB3, TAF1, TANC2, TBC1D1, TBC1D8, TCEAL2, TDRD9, TEX9, TFDP2, TG, TLE1, TMEM164, TMEM191B, TMEM212, TMEM232, TMEM236, TMEM71, TMPRSS7, TMSB15B, TMTC1, TNFRSF10B, TRIM59, TRPC3, TSGA10, TTC39C, TTLL7, TWSG1, TXK, UBE3D, UBXN8, UGGT2, UNC13C, UNC79, UNC80, UPP2, USP50, USP53, UST, VCL, VWA5B1, WASHC2A, WDR17, WIPF1, WNT8A, WNT9A, XG, XKR9, XPR1, YWHAG, ZBTB16, ZFAND5, ZNF106, ZNF117, ZNF189, ZNF208, ZNF483, ZNF827, ZRANB1, ZSWIM6

Column: NIHMS1835045-supplement-Supp_table_12_11.xlsx-PVneg_control-Gene
Genes (236): ABCA13, ABCB11, ABCG2, ABTB2, ACADL, ADAM22, ADCY10, ADGRF4, ADGRG4, AFF1, AGMO, ALDH1A2, AMPH, ANKRD34B, ANKRD45, ANKRD7, ANTXR2, APBA2, AQP9, ARFGEF3, ARHGAP24, ARSJ, ASIC4, ATAD2, B3GALT5, BACH2, BCL2, BFSP1, BHLHE40, BICC1, BMPR1B, C17orf67, C1orf21, C4BPB, C5AR1, C5orf47, CA8, CACNB4, CALB1, CAMK4, CBFB, CC2D2A, CCDC138, CCDC83, CD226, CDKL5, CENPP, CEP76, CERKL, CHIC2, CLVS2, CNDP1, CNGA4, COL12A1, COL9A1, CRB1, CREB5, CRIM1, CSMD1, CYP19A1, CYP3A4, DCAF8L2, DDAH1, DGKB, DHRS3, DLGAP1, DNAAF11, DNAH12, DNAH7, DNAI1, DOCK5, DPYSL2, EDA2R, ELMO1, ELOVL6, ERC2, ERICH3, ERVMER34-1, EXT1, F9, FAM47E, FARP1, FBXO15, FKBP5, FOXK1, FOXO3, FRMD4B, FRMPD4, FST, FSTL4, GLIS1, GLRB, GPR173, GREB1L, GRIA4, GRM3, GSTM5, GULP1, HDAC9, HMCN1, HMSD, HRH4, HYAL4, IGFBP2, IGSF21, IL12RB2, IL22RA2, IL25, INPP4B, INSR, IQUB, IRGM, ITGA1, KAZN, KCNG2, KCNK4, KIAA1614, LEPR, LHFPL1, LHFPL3, LIMA1, LPCAT2, LRP2BP, LRRC1, LSMEM1, MAP2, MAP3K7CL, MATN2, MCUB, MFSD2A, MROH2B, MSH4, MYF6, MYH11, NAAA, NEB, NECAB2, NEK5, NETO1, NEURL1B, NFASC, NGEF, NME5, NNMT, NPAS3, NPNT, NPPB, NRXN3, NSG2, NT5E, NUP210L, P2RX1, P3H2, PCDH9, PDZD2, PEG10, PKP1, PLCE1, PLCZ1, PPM1B, PPP1R36, PPP2R2B, PREX2, PRICKLE2, PRKAR2B, PRKCH, PRMT8, PTCHD1, PTGER3, PTGFR, PTPN14, PTPRN2, RGS21, RNF217, RNF24, ROPN1L, RORA, RPS6KA2, RSPO3, RUNDC3B, RUNX2, RUNX3, SEMA3D, SERPINB10, SERPINE3, SFRP5, SHC4, SLC25A48, SLC38A8, SLC39A8, SLCO1C1, SMOC2, SNCA, SNCAIP, SPDYA, SPIN1, SPOCK1, SPTSSB, SRSF12, ST8SIA5, STAT4, STX6, STYK1, SULT1B1, SYT16, SYTL2, TAB3, TAFA5, TBC1D1, TBC1D8, TBXAS1, TMEM213, TMSB15B, TMTC1, TNFRSF11A, TREH, TSGA10, TTC29, TTC39C, TUBB8, TWIST1, TWSG1, UCHL1, UNC5C, UNC80, USP50, USP53, VCL, VPS41, VTCN1, WIPF3, XG, XPR1, ZDHHC14, ZNF736, ZSWIM5

Column: NIHMS1835045-supplement-Supp_table_12_11.xlsx-RBM20_control-Gene
Genes (266): ABCC8, ABCG2, ABTB2, ACSS3, ACTA1, ADAM21, ADGRL3, AKTIP, ALDH1A2, ALDOB, ANTXR2, APBB2, AQP9, ARHGAP26, ASB5, ATAD2, ATOSA, ATP1B4, ATRNL1, B3GALT5, BACH1, BACH2, BBX, BCL2, BICD1, BMPR1B, C14orf132, C1QTNF7, C5AR1, C5orf46, C5orf47, CALB1, CARMIL1, CC2D2A, CCDC6, CD226, CDKL3, CDKL4, CDKL5, CEACAM1, CES4A, CHIC2, CHST3, CIP2A, CLEC16A, CNGB1, COL23A1, COTL1, CPED1, CREB5, CUX2, DAAM2, DCBLD2, DHRS9, DLG1, DLG5, DLGAP1, DNAI1, DNER, DOCK5, DYNC1I1, ECE1, ELAPOR2, ENAH, EPB41L4B, ERC2, EVA1C, EVI5, EXOC6, FAM78B, FARP1, FAT3, FCRL1, FKBP5, FLNB, FMN1, FMO5, FNDC3B, FOXO1, GALNT18, GAPDHS, GAS7, GDF6, GNG8, GPR173, GPR75-ASB3, GREB1L, GRIA3, HBA2, HBB, HEG1, HLA-DMA, HMMR, HYAL4, IAPP, IFT122, IGF1R, IGSF10, IL1R1, IL31RA, IL7, INPP4B, INTS3, INTU, IQSEC2, IQUB, ITPR1, ITSN1, KANSL1L, KATNIP, KCNAB2, KIAA1217, KIAA1614, KLHL4, KLRD1, LASP1NB, LDLRAD4, LPCAT2, LRRC1, LYAR, MAP2, MATN2, MB21D2, MBOAT2, MFSD2A, MGAT3, MKLN1, MLLT3, MOB3B, MRPL33, MSH4, MT-CO3, MTM1, MXD4, NAAA, NEB, NEDD4L, NEURL1B, NFASC, NFATC2, NME9, NNMT, NOVA1, NPAS3, NPPB, NSG2, NUP210L, NXPE1, OSBPL1A, OSBPL6, OSBPL9, P2RY14, PAG1, PAK1, PALM2AKAP2, PARP8, PCDH9, PDCD1LG2, PDE10A, PDE3B, PDE8B, PDLIM1, PDZD2, PGAP2, PHF21B, PIP4K2A, PLCE1, POGLUT1, PPM1B, PPM1E, PPP1R42, PPP2R2B, PRG4, PRICKLE2, PRIMA1, PRKCH, PRKG2, PRUNE2, PSME4, PTCHD4, PTGFR, PTK2B, RANBP17, RBKS, RBL2, RGS21, RHBDL2, RNF217, ROR1, RPGR, RPS6KA2, RTN4, SCGB3A2, SCRG1, SGCE, SH3RF3, SHOC1, SHQ1, SLC10A1, SLC16A9, SLC18A1, SLC1A3, SLC22A5, SLC25A21, SLC28A2, SLC2A9, SLC39A10, SLC44A1, SLC6A1, SLC6A6, SLC7A2, SLC7A8, SLC9C1, SLCO1B1, SLCO1C1, SLN, SMARCA2, SMC5, SMC6, SPAG17, SPAM1, SPINK1, SPMIP2, SPOCK1, SRCIN1, SRGAP3, ST8SIA5, STX2, SYNE2, SYTL2, TAB3, TANC2, TASP1, TBC1D1, TBC1D8, TDRD9, TENM3, TMEM71, TMTC1, TPM3, TRIM35, TSPYL2, TTC8, TTLL7, UGGT2, UNC5C, UNC5D, UNC80, URB1, USP53, UST, VCL, VTCN1, VWA5B1, WASF3, XPR1, YBX3, ZBTB16, ZBTB49, ZC2HC1A, ZDHHC14, ZNF117, ZNF189, ZNF578, ZNF827, ZSWIM6

Column: NIHMS1835045-supplement-Supp_table_12_11.xlsx-TTN_control-Gene
Genes (491): ABAT, ABCB11, ABCC8, ABCG2, ABTB2, ACADL, ACE2, ACOT9, ACSL4, ACSS3, ACTA1, ADAM18, ADAM2, ADAM22, ADAM28, ADCY10, ADGRF4, ADGRL3, ADI1, AK3, AKTIP, ALDH1A2, ALDOB, AMPD3, AMPH, ANKRA2, ANKRD45, ANTXR1, ANTXR2, APBB2, APOL4, APPL2, AQP9, ARHGAP24, ARHGAP26, ARMC8, ARSJ, ATAD2, ATCAY, ATOSA, ATP10D, ATP13A3, ATP1A4, ATP1B4, ATP2C1, ATRNL1, AZIN1, B3GALNT2, B3GALT5, BACH1, BACH2, BAIAP2, BBX, BCL2, BEND6, BEX1, BICC1, BICD1, BMAL2, BMPR1A, BMPR1B, BRINP2, BRSK1, BTBD8, C14orf132, C1orf21, C21orf91, C5AR1, C5orf46, C5orf47, CA8, CACNA1B, CALD1, CARMIL1, CBFB, CC2D2A, CCDC6, CCDC63, CCDC93, CD226, CDC37L1, CDC50A, CDKL5, CEP152, CFAP58, CFAP61, CFAP70, CHD2, CHIC2, CHODL, CHRNE, CHST3, CIP2A, CKAP2, CLEC16A, CLEC2A, CNGB1, COL12A1, COL23A1, COL28A1, COMMD1, COTL1, CPED1, CPNE8, CREB5, CRIM1, CRYZ, CSGALNACT2, CTNND2, CTTNBP2, CYLD, CYP3A5, DAAM2, DCBLD2, DDR2, DDX60, DHRS3, DIXDC1, DLG1, DLGAP1, DNAAF11, DOCK5, DPYSL2, DPYSL3, DTHD1, DYNC1I1, DZIP3, ECHDC3, EDA2R, EDNRA, EEF1A1, EFCAB13, EFR3A, EGLN3, ELOVL6, ENAH, EPB41L4B, EPHA7, ERICH3, ETV1, EVA1C, EVI5, EXOC6, EYS, FAM161A, FAM227B, FAM47E-STBD1, FARP1, FAT4, FBXO3, FBXO42, FEZ2, FGD4, FIRRM, FKBP5, FLNB, FMN1, FMO4, FNDC3B, FOXO1, FOXO3, FRMPD4, GCNA, GLIPR1L2, GLRB, GOLGA7B, GPCPD1, GPHN, GPR137C, GPR173, GREB1L, GRIA4, GRK3, GXYLT1, HBA2, HBB, HEG1, HEPH, HHLA2, HIPK2, HMGN5, HRH4, HSPG2, HSPH1, HYAL4, IAPP, IGF1R, IGFBP2, IGSF11, IL12RB2, IL1R1, IL31RA, IL7, ILDR2, IMPA1, INPP4B, INPP5F, INTS2, IPCEF1, IPO11, IPO5, IQUB, IRF6, ITPR1, ITPR2, ITSN1, JAK2, KANSL1L, KATNAL2, KATNIP, KCNAB2, KCNG2, KCNJ16, KCNMB1, KCNMB2, KCNMB4, KDSR, KIAA1614, KIFAP3, KLHL25, KLHL3, KLHL36, KLHL4, KLRD1, KRABD3, LDLRAD4, LEPR, LHFPL1, LIN7A, LMO7, LMOD1, LPCAT2, LPIN1, LRP2BP, LRRC1, LTBP1, LYAR, MADD, MAP2, MAP3K7CL, MATN2, MBNL1, MBNL3, MBOAT2, MED12L, MED14, MEDAG, METTL6, MFAP3, MICAL2, MKLN1, MLF1, MMP2, MRAP2, MRTFB, MSH4, MSS51, MTM1, MTMR14, MTUS1, MUC13, MXD4, MYL4, MYLK, MYO18B, NAAA, NAV2, NCKIPSD, NCR3LG1, NEB, NEDD4L, NETO1, NEURL1B, NFASC, NFATC2, NFE2L1, NNMT, NOVA1, NPAS3, NPNT, NPPA, NPPB, NSG2, NUP210L, NXPE3, OGDHL, OSBPL1A, OSBPL6, PAFAH2, PAK1, PAK2, PALLD, PALM2AKAP2, PARP8, PARVA, PCDH9, PCNT, PCNX2, PCSK5, PDCD4, PDE3B, PDE7A, PDE8B, PDLIM1, PDZD2, PEBP4, PFKFB1, PGM3, PHF21B, PHF3, PHYHD1, PITX2, PIWIL4, PKD2, PKP1, PLCE1, POGLUT1, POPDC2, PPEF1, PPM1B, PPM1E, PPP2CB, PPP2R2B, PRCP, PRDM8, PREP, PREX2, PRICKLE2, PRIMPOL, PRKCH, PRKD1, PRMT8, PROM2, PROS1, PRUNE2, PSMD8, PTCHD1, PTGER3, PTGFR, PTH1R, PTPN1, PTPN13, PTPN14, PTPN3, PWWP3B, PXYLP1, RAD51AP1, RANBP10, RANBP17, RASAL2, RBL2, RBPMS, RERGL, RIMOC1, RMDN2, RND3, RNF115, RNF146, RNF175, RNF217, ROPN1L, RORA, RPGR, RPS6KA2, RRAS2, RTTN, RUNDC3B, SCGB3A2, SELL, SELP, SEMA3E, SGCE, SH3BGR, SH3RF1, SH3RF3, SHC4, SHQ1, SLAIN2, SLC16A12, SLC16A9, SLC1A3, SLC25A21, SLC25A48, SLC28A2, SLC44A1, SLC48A1, SLC66A2, SLC6A12, SLC6A13, SLC6A6, SLC7A8, SLCO1B1, SLCO1C1, SLITRK4, SLX4IP, SMAD4, SMAD6, SMC5, SMC6, SMOC2, SNAP47, SNCA, SORT1, SOS2, SPAM1, SPATA6L, SPDYA, SPEF2, SPINK1, SPMIP2, SPOCK1, SPRED1, SRARP, SRCIN1, SRGAP3, STAT4, STX6, SVIL, SYNE2, SYT11, SYTL2, TAB3, TANC2, TASP1, TBC1D1, TBPL1, TECTA, TENM3, TFEC, TG, TMEM236, TMEM63C, TMEM71, TMPRSS7, TMTC1, TPM3, TRIM59, TRPC1, TSC22D2, TSPYL2, TTC39C, TTC8, TTLL7, TUBB8, TWSG1, TXK, TXNRD1, UACA, UBE3A, UBR4, UCP1, UGGT2, ULK1, UNC5D, UNC80, UPP1, URB1, USP25, USP53, UST, VCL, VGLL2, VPS41, VSTM2L, VWA5B1, WASF3, WASL, WDPCP, WDR41, WFS1, WNT9A, WRN, XG, XPR1, YAF2, YBX3, YLPM1, YWHAG, ZBBX, ZBTB16, ZC2HC1A, ZDHHC14, ZMAT1, ZNF106, ZNF117, ZNF189, ZNF727, ZNF736, ZNF827, ZRANB1, ZSWIM6

Column: NIHMS1835045-supplement-Supp_table_25.xlsx-LMNA_control-Gene
Genes (304): AASS, ABCA10, ABCA5, ABHD2, ABHD3, ADAM17, ADAMTSL1, ADARB2, ADCY9, ADGRG7, ADIPOR2, AFF1, AFF2, AFF3, AK3, AKAP11, AKAP12, AKT3, ALDH6A1, ANKRD30B, ANKS1A, ANO3, ANOS1, APBA1, APBA2, APBB2, APP, ARHGAP10, ARHGAP21, ARHGEF7, ARL15, ASTN1, ATOSA, ATP10A, ATP10D, BAIAP2L2, BCKDHB, BCL2, BCL7A, BICC1, BMP2, CACHD1, CACNA1A, CAMK1D, CAMTA1, CARMIL1, CCND3, CDK6, CDS2, CDYL, CEP350, CERS6, CHST7, CLIC4, CLMN, CNKSR3, CNOT6L, COL25A1, CPEB3, CPM, CRTC3, CTDSPL, CTH, CTIF, CTNNAL1, CTNNBIP1, DENND1A, DENND3, DGKG, DNAI4, DOCK5, DOCK8, DOK6, EFNB2, EGFR, ELF1, ELN, ELOVL5, ENG, ERC1, EVA1C, EVL, EZR, FAM107B, FAM117B, FAM168A, FAT3, FBXO32, FGF14, FILIP1, FKBP5, FLT1, FNIP2, FOS, FOSB, FOXO1, FOXO3, FOXP4, FSTL4, FTCDNL1, FUT8, GATA6, GCDH, GLDN, GNAL, GNB5, GPC6, GPCPD1, GRB10, GRID2, HBA2, HBB, HS3ST2, HSPG2, ICA1L, ID1, ID4, IGF1R, IL3RA, INSR, IP6K2, IQSEC1, IRAK3, IRS1, ITPKC, JADE1, JAK1, JMY, JPH2, KALRN, KAT2B, KAT6B, KCNAB1, KCNB1, KCNQ3, KCNT2, KLF12, KLF15, KLF2, KLF7, KREMEN1, L3MBTL4, LAMA3, LARGE1, LATS2, LDLRAD4, LEKR1, LEPR, LGR6, LMO3, LRRC8A, MAP2K6, MAP7, MED13L, MEF2D, MEGF9, MERTK, MOB3B, MOK, MTM1, MTSS1, MTURN, N4BP2L1, NCKIPSD, NCOA2, NCOA3, NDUFAF6, NEDD9, NFIA, NHSL1, NIPAL2, NMT2, NPAS3, NPIPB5, NPPA, NPPB, NR4A1, NTRK2, NTRK3, NUDT4, PAK1, PAPSS2, PARD3B, PDLIM1, PDZRN4, PER1, PHLPP2, PHYHD1, PICALM, PID1, PIGZ, PIP4K2A, PIWIL4, PLCB1, PLD5, PLEKHG1, PLPP3, PLXNA2, PPM1B, PPM1H, PPP1CB, PPP2R5A, PRICKLE2, PRKCE, PRLR, PTGDR2, PTK7, PTPN13, PTPN14, PTPN9, PTPRG, RAB20, RAB8B, RANBP3L, RAPGEF1, RAPGEF5, RASAL2, RASSF4, RCAN2, REPS1, REPS2, RFTN2, RGCC, RGS7BP, RIMKLB, RNF115, RNF180, ROR1, RPS6KA2, RRAS2, RYBP, SAMHD1, SCN7A, SERTAD2, SGMS1, SH3RF3, SHOC1, SLBP, SLC12A2, SLC19A2, SLC25A29, SLC25A33, SLC38A11, SLC38A2, SLC39A11, SLC44A1, SLC7A8, SMC4, SMO, SORT1, SOS2, SOX13, SPIN1, SPIRE1, SPOCK1, SPSB1, SRGAP1, SRL, SSBP3, STK17B, STK39, STON1-GTF2A1L, TAMALIN, TBC1D1, TCF7L2, TENT4B, TFDP2, TIPARP, TMEM38B, TMEM50B, TMEM51, TMEM74B, TMTC1, TMX4, TOGARAM2, TOX2, TRIM5, TSC22D3, TSHZ3, TUB, UBAC2, UBE2H, ULK2, UNC13B, UPP2, UST, VCL, WASF2, WDR19, WNK3, XYLT1, YPEL1, ZBTB16, ZBTB7C, ZBTB8A, ZFAND5, ZFHX3, ZFYVE28, ZNF189, ZNF385D, ZNF704, ZNF831, ZNRF3, ZRANB1

Column: NIHMS1835045-supplement-Supp_table_25.xlsx-PKP2_control-Gene
Genes (234): AASS, ABAT, ABHD3, ACKR3, ADIPOR2, AFF1, AFF2, AFF3, AKAP12, ALDH6A1, ANKRD30B, ANOS1, ANXA1, APBA1, APBA2, APP, ARAP2, ARHGAP21, ARHGEF7, ARL15, ARMC9, ASIP, ATOSA, ATP10A, ATP8A2, ATP9A, BACH2, BASP1, BCL2, BCR, BICC1, BMP2, BTG2, C1orf56, C8orf34, CACHD1, CACNA1A, CARMIL1, CCL3, CCL4, CCN1, CCN2, CCND3, CDK6, CDS2, CFH, CITED2, CLIC4, CLNK, CLU, CNKSR3, CNN1, CNTNAP2, COL25A1, COL26A1, CPEB3, CPNE4, CTDSPL, CTH, CTNNA2, DEPTOR, DGKG, DOCK4, DSTN, DUSP1, EEF2K, EFHD1, EGFR, EGR1, ELN, ELOVL5, ENAH, ENG, ENTREP2, EPHA4, ERC1, EVL, FAM117B, FBXO32, FHL1, FKBP5, FLT1, FMN1, FOS, FOSB, FOXO1, FOXO3, FRAS1, FSHR, GADD45G, GALNTL6, GNAL, GPC6, GRM8, HBA2, HBB, HIP1, HLA-DRA, HLA-DRB1, HNRNPH1, HS3ST2, HSPG2, ID1, ID4, IGFBP3, INSR, IQSEC1, IRS2, ITIH5, JADE1, KALRN, KCNAB1, KCNB1, KLF2, KSR2, KYAT1, LARGE1, LDLRAD4, LEPR, LGR4, LGR6, LINGO1, LUM, MACROD2, MAP7, MERTK, MFHAS1, MIB1, MOB3B, MT1E, MTHFD1L, MTSS1, MYADM, MYO10, MYO3A, MYO5C, NARS2, NCALD, NCKIPSD, NCOA3, NFATC2, NFIA, NHSL1, NIPAL2, NKAIN2, NLGN4Y, NLRP7, NMNAT2, NMT2, NPIPB3, NPIPB4, NPIPB5, NR4A1, NRG1, NTRK2, NTRK3, NUDT4, PARD3B, PCED1B, PDK3, PDK4, PDLIM3, PDZRN4, PHLPP1, PICALM, PIP4K2A, PLCB1, PLD5, PLEKHG1, PLPP3, PNPLA7, PPM1H, PPP1CB, PRKAR2A, PTGDR2, PTPN13, PTPN14, RAB20, RAB8B, RABEPK, RANBP3L, RAPGEF1, RAPGEF4, RAPGEF5, RASAL2, RASGEF1B, RCAN2, RHOB, RIMKLB, RNF115, ROBO2, ROR1, SAMHD1, SCN7A, SDK1, SERTAD2, SGMS1, SH3RF3, SLBP, SLC44A1, SLC7A8, SLIT2, SLMAP, SORT1, SPSB1, SRGN, SSBP3, STK17B, STOX2, SULF1, TCF7L2, TENM4, TENT4B, TFDP2, THRB, TIMP2, TIPARP, TMEM132C, TMEM38B, TMEM51, TMTC1, TNFRSF21, TOX2, TSC22D3, TXN, UPP2, VCL, WASF2, XYLT1, YPEL1, ZBTB16, ZFAND5, ZNF233, ZNF831

Column: NIHMS1835045-supplement-Supp_table_25.xlsx-PVneg_control-Gene
Genes (96): ABO, ADCY9, AFF3, AGO4, ANXA4, APBA1, APBB2, ARL15, ATP10A, AUTS2, BCL2, BCL7A, BICC1, BICRAL, C5AR1, CARMIL1, CCDC3, CCND3, CDH8, CDK6, CDR2, CPEB3, CRTC3, CSMD1, CTDSPL, DCAKD, DIP2B, DOCK8, DOK6, ERC1, EVA1C, FBXL20, FBXO32, FKBP5, FLT1, FOXN3, FOXO1, FOXO3, GABPB2, HIP1, INSR, ITIH5, KALRN, KCNB1, KCNQ3, L3MBTL4, LRP5, MAML3, MIB1, MOB3B, MTSS1, NCOA3, NFIA, NHSL1, NPPB, NTRK2, OSBP2, PCED1B, PID1, PIP4K2A, PLD5, PLOD1, PPM1E, PTPN9, RANBP3L, RASAL2, RCAN2, RGPD2, RGS7BP, RNF115, RPRD2, SAMD5, SAMHD1, SLC30A10, SLC38A11, SLC44A1, SNTB1, SPECC1, SPSB1, TMEM51, TMTC1, TNFRSF21, TOX2, UPP2, WASF2, XKR6, XYLT1, YPEL1, ZBTB16, ZFHX3, ZNF263, ZNF385D, ZNF483, ZNF586, ZNF627, ZNF704

Column: NIHMS1835045-supplement-Supp_table_25.xlsx-RBM20_control-Gene
Genes (31): AFF2, AFF3, ALDH6A1, BMP2, CARMIL1, CCN2, CTH, DGKG, FBXO32, FKBP5, FOS, FOXO1, FOXO3, FSHR, HBB, ID1, KALRN, KCNB1, KLF2, MOB3B, NCKIPSD, NCOA3, NR4A1, NTRK2, PLD5, PTGDR2, PTPN14, RGCC, SCN7A, TIPARP, TMEM38B

Column: NIHMS1835045-supplement-Supp_table_25.xlsx-TTN_control-Gene
Genes (127): AASS, ABCA5, ABCA6, ADARB2, ADGRF5, AFF2, AFF3, AGFG2, ALDH6A1, ANKS1A, APBA1, APP, ARHGEF7, ARL15, ATOSA, ATP10A, ATP10D, AUH, BACH2, BICC1, BMP2, CACNA1A, CARMIL1, CCND3, CERS6, CLMN, CTDSPL, DENND3, DNAI4, DOK6, EFHD1, EGFR, ELOVL5, ERC1, F2R, FAM117B, FBXO32, FKBP5, FLT1, FNBP1L, FOXO1, FOXO3, FOXP4, FRAS1, GABRB3, GNAL, GNB5, GPCPD1, GRM8, ICA1L, IGFBP3, INSR, IP6K2, IQSEC1, IRAK3, ITGA4, ITIH5, JMY, KALRN, KAT2B, KCNB1, KCNQ3, KDM3A, KLF12, KYAT1, MERTK, MOB3B, MTSS1, NCKIPSD, NCOA3, NFIA, NHSL1, NPPA, NPPB, NRK, NUDT16, PDLIM1, PID1, PIP4K2A, PLD5, PLOD1, PLXDC2, PNPLA7, PPM1H, PPP1CB, PTGDR2, PTPN13, PTPN14, PWWP3B, RANBP3L, RAPGEF5, RASAL2, RCAN2, REPS2, RFTN2, RGCC, RIMKLB, RNF115, RPS6KA2, RRAS2, SAMHD1, SCN7A, SIL1, SLC12A2, SLC44A1, SPSB1, SRGAP1, TENT4B, TFDP2, TIPARP, TMEM50B, TMEM51, TMTC1, TNFRSF21, TOX2, TSC22D3, TUB, WASF2, XPR1, XYLT1, YPEL1, ZBTB16, ZFAND5, ZNF385D, ZNF471, ZNF704, ZNF844

Column: NIHMS1835045-supplement-Supp_table_59_2.xlsx-LMNA_control-Gene
Genes (20): AFF3, ALK, ARL15, ARMC3, COLEC12, FAM135B, GRIA1, HS3ST4, HTR4, KCNMA1, KIF13B, NFATC2, SH3RF3, SLC41A2, SPECC1, STK17B, SUSD4, TIPARP, TOX2, XYLT1

Column: NIHMS1835045-supplement-Supp_table_59_2.xlsx-PKP2_control-Gene
Genes (28): ALK, ANK2, ARHGAP10, CCN2, CFH, COLEC12, DGKG, EGR1, FAM135B, GALR1, HAPLN1, HS3ST4, IL1RAPL2, INPP5F, KCNMA1, KIF13B, MAP2, NFATC2, NKAIN2, OGFRL1, PDZRN4, PTPRG, RHOB, ROR1, SH3RF3, SLC41A2, XYLT1, ZBTB16

Column: NIHMS1835045-supplement-Supp_table_59_2.xlsx-RBM20_control-Gene
Genes (6): AFF3, ALK, CCN2, IGFBP3, MAP2, SLC41A2

Column: NIHMS1835045-supplement-Supp_table_44_3.xlsx-LMNA_control-Gene
Genes (52): A2M, ADGRB3, AKR1C3, AR, ATP13A5, BACH2, BATF3, CATSPERE, CHKA, CHPT1, CLEC4E, CSGALNACT1, DLG5, ELL2, FAM117B, FLT3, FOS, FOSB, GALNT2, HOMER2, INPP4B, INSR, KLHL6, MB, MYL2, NHSL1, NOPCHAP1, NPPA, PDE2A, PDE7A, PDGFB, PER1, PHLPP1, PIEZO1, PKP2, PRKCE, PRKCH, PSTPIP2, RASGRF1, SEMA3C, SLC41A2, SMCO4, SORBS1, SORT1, SRGAP1, SYCP3, SYNDIG1L, TENM4, TMEM156, TSC22D3, UBA3, ZBTB16

Column: NIHMS1835045-supplement-Supp_table_44_3.xlsx-PKP2_control-Gene
Genes (89): ADAMTS14, AFF3, ALOX15B, ANKRD22, ARRDC3, ATAD2, ATP2B4, AXL, CAVIN2, CCDC154, CCND3, CEBPD, CELF2, CERS6, CFAP68, CHGB, CHKA, CHPT1, CLEC4E, CPM, CSGALNACT1, CXCR4, DCK, DOCK5, DUSP1, EIF5A, ELL2, ELMO1, ESYT2, FAM117B, FAM149A, FEM1A, FKBP5, FLT3, FOS, FOXN3, FYN, GAB1, GCAT, GCLC, GFOD1, HERPUD1, HLA-B, HLA-C, IFI44L, INSR, KIF5C, KLF9, KLHL6, LINGO1, LRRK2, MAN2A1, MAP3K8, NHLRC2, NHSL1, NOPCHAP1, OGFRL1, PAPOLG, PDK4, PER1, PFKFB4, PHLPP1, PKP2, PRKCH, PSTPIP2, PYY, RCAN1, RGS1, RHOBTB3, SGK1, SH3BP5, SLC1A3, SMCHD1, SORT1, SRGAP1, SRGAP2, SRGAP2B, SRGAP2C, SRGN, STYXL1, SYCP3, TAC3, TENM4, TSC22D3, TWNK, TXNIP, VSIR, XAF1, ZBTB16

Column: NIHMS1835045-supplement-Supp_table_44_3.xlsx-PVneg_control-Gene
Genes (29): ATF3, AXL, CCND3, CD36, CHKA, CXCL10, DLGAP2, FGL2, FOS, FOSB, GCH1, IFI44L, INSIG1, ITGB8, NLRP3, PDGFB, PER1, PKP2, SAMD9L, SGK1, SLAMF7, SLC26A3, SMCO4, STAT1, TRAF5, TRIM22, TSC22D3, WDFY1, XAF1

Column: NIHMS1835045-supplement-Supp_table_44_3.xlsx-RBM20_control-Gene
Genes (21): AP3S2, CCND3, CHKA, CSGALNACT1, DDIT4, DUSP1, FLT3, FOS, FOSB, GALNTL6, INSR, LHFPL6, NHSL1, OGFRL1, PADI2, PDK4, PHLPP1, PSTPIP2, TENM4, TSC22D3, ZBTB16

Column: NIHMS1835045-supplement-Supp_table_44_3.xlsx-TTN_control-Gene
Genes (50): ACACB, ACTC1, AFF3, ANKRD22, ARRDC3, ATP2B4, CAVIN2, CCL4, CCND3, CELF2, CHKA, CHPT1, CPM, CSGALNACT1, CSRP3, DEPTOR, ELMO1, ELOVL7, FKBP5, FLT3, GAB1, GFOD1, INPP4B, INSR, LHFPL6, MB, MS4A4E, MT-ND3, MYL2, NHSL1, NPPA, OGFRL1, PDE3B, PDK4, PHLPP1, PRKCH, PSTPIP2, RORA, SEMA3C, SORT1, SRGAP1, SRGAP2, SRGAP2B, TENM4, TMC7, TNNT2, TSC22D3, WASHC2A, ZBTB16, ZC3H12D
